Paper: PMC7131892 (part 220 of 222)
Gene lists read by software from the paper's tables and supplementary files (Rummagene). Names were converted to human gene symbols, whatever the organism studied; row order is not kept.

Column: NIHMS1554664-supplement-Sup_DataSet_6.xlsx-GO_Astro_ALS-Unnamed_108
Genes (45): AKAP6, APOL2, AQP3, ASS1, BANK1, BMP2, BRD7, CALCA, CDC20B, CHST12, CTDSP2, EIF4A3, EPM2A, FGF23, FYRD1, GRIN2A, ITGB1BP1, ITGB3, KCNE1, KIF1A, MIS18A, MOGAT3, MYD88, NAP1L5, NUDCD2, PACSIN2, PFKFB2, PROX2, QRFP, RHAG, RIMS2, RPL34, RUNX2, SERP2, SERPINE2, SETX, SHC1, SIGMAR1, SOCS5, SPINT2, STC2, SYNE1, TFAP2E, TSNARE1, USP47

Column: NIHMS1554664-supplement-Sup_DataSet_6.xlsx-GO_Astro_ALS-Unnamed_109
Genes (45): ACTN4, APBB1, BCL2L11, C2CD3, CCR7, CDK5, CHAF1B, CLIC5, COX7A2, CRTAM, DPP3, EPS8, GALNT5, GGT7, GRIN1, HDAC3, IL23A, INHA, IRF1, LIF, MAPK8, MAPKAP1, MERTK, NPY2R, NR5A2, NTRK2, OSTN, POLH, PRKAG2, RAN, RELA, RPL3, SAXO1, SELENOK, SFN, SIL1, SLC9A9, SYT12, TGFA, TRAPPC12, TSC1, TSSK6, TTLL5, VPS36, ZNF593

Column: NIHMS1554664-supplement-Sup_DataSet_6.xlsx-GO_Astro_ALS-Unnamed_110
Genes (44): ACSS2, ADORA1, APOA2, BAG5, CAMK2G, CENPB, COG3, CXXC1, DCLK1, EDN3, FGF6, FLCN, FLT3, GABRG2, GALK1, GBX2, HS6ST1, HSPA8, KCNIP1, KCNJ1, KLK14, MTBP, MYH9, NNT, NRXN1, OGG1, P2RX2, PADI4, PELI3, PIDD1, PLEKHA1, POLR2D, PRM3, QARS1, RDH10, RRAS, SAMD9L, STAG1, STXBP4, TAF10, TGFB3, TRIAP1, UNC13A, UTS2B

Column: NIHMS1554664-supplement-Sup_DataSet_6.xlsx-GO_Astro_ALS-Unnamed_111
Genes (44): ACLY, ADD3, AGAP3, ATF6, AVPI1, BIN1, CALR, CCAR2, CGB5, CLCN2, EHD1, ENDOU, ENO3, EPO, FIP1L1, GABRA2, GNPDA1, GRID1, KCNA4, KIF3A, LRRC15, LRRK2, LSM10, MAP2K2, MAX, P4HA1, PDCD10, PIK3AP1, PLK1, PPID, PPIF, PRKCB, PSMC2, SEMA4C, SETD5, SPRY1, TATDN2, TBX2, TNP2, TRAF6, TRERF1, UGGT1, ZFYVE21, ZWILCH

Column: NIHMS1554664-supplement-Sup_DataSet_6.xlsx-GO_Astro_ALS-Unnamed_112
Genes (44): ARL13B, BCL2, CAMLG, CGB7, COL10A1, CREB1, CREB3L1, CRYAA, DCTN2, EXOC4, FGF18, GJA8, GOLGA2, GRID2, HSD17B1, HYAL1, IL1B, IL26, ING5, IPO8, KCNIP3, KCNJ14, LIN7C, MTHFR, NR1D1, NRXN2, PARP10, PARP14, PCDH12, PIN1, PLCB1, PNN, PRKAB2, RAB39A, RAB4B, RBBP4, RELN, SLC25A11, SLC8A1, ST6GALNAC4, TCF7L2, TNFSF11, TOR1B, TRIM28

Column: NIHMS1554664-supplement-Sup_DataSet_6.xlsx-GO_Astro_ALS-Unnamed_113
Genes (44): ABAT, ANXA2, AQP2, BMAL1, CCL13, CKAP5, CNOT10, COL1A1, COL21A1, DPM2, DRD2, EIF4E, EIF4G2, EXTL1, FOXP1, GCH1, GPER1, GRIA4, GUCA2A, H1-8, H3-3A, HPCA, IDO1, IFNG, KAT2A, KCNJ13, KCNK4, KLF7, LSS, NOD2, NRG1, PAX8, PFKFB4, PLA2G5, PROCR, RHNO1, SIN3A, STARD3, TNFRSF10B, TOR1A, TRIB1, TRPV1, YEATS4, ZEB2

Column: NIHMS1554664-supplement-Sup_DataSet_6.xlsx-GO_Astro_ALS-Unnamed_114
Genes (44): ALDOC, ANKFY1, AREG, CATSPER3, CAV3, CCL21, CENPS, CHEK2, CHRNG, COPS9, CUL5, DLG2, ERCC3, FERMT1, FOXA2, GALP, GBE1, GRIN2A, INSM1, KDR, KIT, LMBRD1, LUZP1, MPV17, MTERF4, NCK1, NECTIN1, NXN, PER2, PLAGL1, PLCB1, PTK2B, PTPN22, RAMP2, RWDD1, SDR16C5, SIN3B, SLC1A4, SNAP25, SPTY2D1, STX17, UPF2, VPS11, WNT1

Column: NIHMS1554664-supplement-Sup_DataSet_6.xlsx-GO_Astro_ALS-Unnamed_115
Genes (44): AURKB, BAG3, BCAN, BMP4, CD36, CD81, DVL3, GRIN3B, HCK, HMGB2, HTRA2, HYAL3, INHBA, IRS1, ITPR1, KCNB2, KLF2, LIF, MYB, NFKB1, NLRP6, NMB, NPY2R, NRG2, OPRM1, OTUB1, PCSK2, PILRB, POMC, PPP1R15B, RARA, RELA, RPS27L, RPS7, SACK1B, SCN3A, SOD3, SYT11, TADA3, TBC1D9B, TET1, TJAP1, TSPYL5, UNC13B

Column: NIHMS1554664-supplement-Sup_DataSet_6.xlsx-GO_Astro_ALS-Unnamed_116
Genes (44): AP3B1, ASGR2, ATP6V0D1, ATR, C3, CACNA1C, CACNA2D1, CDK10, CHRNA10, CSHL1, FEM1B, FFAR2, FGF17, FOXB1, FOXO3, FSHB, GALR2, GLCE, GPD2, GRIN3A, IL17A, IL1RAP, JAG1, KAT5, KCNC4, MANBA, MDFIC, NPM1, P2RX2, PIK3CA, PPARGC1A, PPFIBP1, PSMC3, PTPN14, RAB30, RBPJ, SERINC3, SH3BP5L, SKA2, SLC50A1, SMARCA4, TACR1, TWIST1, UVRAG

Column: NIHMS1554664-supplement-Sup_DataSet_6.xlsx-GO_Astro_ALS-Unnamed_117
Genes (44): ARF4, ASPSCR1, BHMT2, CCT7, CENPN, CENPX, CFL1, CGB8, CRYAB, CXCR4, DLG5, EPO, ERCC4, F10, GALNT7, IL17F, IL18RAP, KCNH8, KCNMA1, KCNQ4, KDM4B, KRAS, KRT18, LRRK2, MUC1, NDST4, NDUFS7, NEUROD4, POR, PPM1E, RAB1A, RUNDC1, SATB2, SHANK3, SMAD7, SRC, SS18L1, SYT4, SYVN1, TADA2B, THEM4, TNRC18, UBE2J2, UHMK1

Column: NIHMS1554664-supplement-Sup_DataSet_6.xlsx-GO_Astro_ALS-Unnamed_118
Genes (42): ADORA2A, AFAP1L2, ALG10, ARHGEF7, AURKB, BMAL1, BMP5, CCL25, CCND1, CENPV, CLDN17, COQ10B, CSH2, CTDSP2, DNAJC13, EPS8, FGFR4, GPHRA, H3C13, HAT1, HHEX, KCNQ3, KNTC1, MDM2, MSL2, MZB1, NR4A3, PELI1, PFDN5, PKN1, PLK5, PLPP3, PPARGC1A, PROZ, PTPN6, RARG, RELN, SHC1, STK25, SYT15, SYT6, UBB

Column: NIHMS1554664-supplement-Sup_DataSet_6.xlsx-GO_Astro_ALS-Unnamed_119
Genes (44): AGT, APOA4, B3GAT1, BLOC1S1, BMP4, C1QTNF9, CDT1, CHMP6, CHRNB4, CSNK1D, DCUN1D3, FGF19, FLT1, H2BC21, INO80, KCND2, KCNS2, KTN1, LDHA, LIF, LMNA, MEN1, NCKAP1L, NPM1, ONECUT2, PEX19, PHLDA1, PRKAG3, RAF1, RANBP2, RNF139, RUVBL1, S1PR2, SH3TC2, SLC23A1, SPOCK1, STK38, SUMO3, TBC1D8, TPO, TRAF6, TRPV1, VEGFA, ZNF675

Column: NIHMS1554664-supplement-Sup_DataSet_6.xlsx-GO_Astro_ALS-Unnamed_120
Genes (43): BMP4, CANX, CCN6, CHAF1A, CHI3L1, CHRNG, CORT, DOP1B, ESRRB, GALNT6, GRIN2B, H1-10, H2AC25, HOMER1, HSF1, ICOS, IRAK4, JUN, KANK2, KAT7, KCNH7, KCNJ6, MAPK3, MSX1, MYOD1, NUP205, PASK, PKD2, PSAT1, PTK2, RPS7, SAMD9, SDC1, SGF29, SIAE, SLC11A2, SLC26A5, SLC38A2, SOX11, SOX9, STX11, SYVN1, VGF

Column: NIHMS1554664-supplement-Sup_DataSet_6.xlsx-GO_Astro_ALS-Unnamed_121
Genes (43): AKT1, ALDH1A2, CCT3, CLIC6, CLINT1, DMAP1, DNAJB4, DSG1, DSTYK, EPAS1, GCNT3, GRM1, HBEGF, HOXB3, IL1B, INSL3, KCNA1, LRRC26, MALT1, MAP3K3, MED1, MIS12, MST1R, NPM1, NRG4, PHF10, PLA2G1B, PPP1CC, RUVBL2, SDF2L1, SDS, SLC25A12, SMG1, SMYD3, ST3GAL4, SYT3, TJP1, TMEM107, TOR1A, TRPM6, TXN, UNC13B, ZNF655

Column: NIHMS1554664-supplement-Sup_DataSet_6.xlsx-GO_Astro_ALS-Unnamed_122
Genes (42): ALX1, BEND3, BFSP1, BMP2, CALM3, CASQ1, CAV3, CDKN1B, CENPS-CORT, COMMD1, COX7A2L, CPT1A, DDB1, DDX19B, EPHB2, ETS1, EXTL2, FKBP1B, GPER1, GRIN3A, HNF1A, INSR, JUND, KCNA5, KCNQ5, NAP1L1, NDRG1, NFE2L2, NRGN, NSMCE3, PHF2, PYHIN1, SOCS5, SOHLH2, ST8SIA2, STXBP1, TBC1D26, TFDP1, THBS4, TOR1A, UBA52, VGF

Column: NIHMS1554664-supplement-Sup_DataSet_6.xlsx-GO_Astro_ALS-Unnamed_123
Genes (43): ANKLE1, ATF3, CHAMP1, CHRNB2, DHCR24, DNAJB9, DUSP26, EGR1, FGF1, GOLPH3L, GRIA1, H1-7, H3-4, HAP1, HAVCR2, HYAL3, IL12B, INS, KCNIP2, KCNIP4, KIF13A, KIRREL1, LIN7B, MAP2K2, MDM4, MLEC, MYORG, NR5A1, PARK7, PMM2, PNPLA8, RASAL1, SCRIB, SENP2, SHANK3, SLC60A2, TAF4, TAF7, TBC1D20, TRPM4, UBE2V1, UBXN2A, VPS16

Column: NIHMS1554664-supplement-Sup_DataSet_6.xlsx-GO_Astro_ALS-Unnamed_124
Genes (41): ACVR1B, ANKZF1, ATP5PB, ATP8B2, BTC, CALU, CENPX, CHST4, CNOT7, DCUN1D3, GATA5, GH1, GLS2, GPX7, GRIA2, GRIN2C, HSD17B3, KCNK18, LRRC19, MAX, MYO7A, PDE4D, PER1, PRKCD, PSD3, PTGES3, PTPN22, RARS1, RET, RPS16, SETD2, SLC2A14, SPOUT1, TARDBP, TIMELESS, TRAF2, TRAF6, TSPYL4, U2AF1, VAMP2, XPA

Column: NIHMS1554664-supplement-Sup_DataSet_6.xlsx-GO_Astro_ALS-Unnamed_125
Genes (40): AGT, ALDH2, ANO1, APOBEC1, C5AR2, CENPP, CENPS, CENPW, CHTOP, CLN6, DBN1, DUSP8, GALNT1, GJC2, GLUL, IL4, ILK, KCNJ5, LEPR, LHX4, LYST, NAA15, NOC2L, PARK7, PTPN2, RANBP6, RGMA, RHOJ, RIPK3, RPS19, RUVBL2, S1PR2, SHANK1, SLC60A1, SLC9A8, STT3B, TIAM1, TRIM28, UNC13C, WNT10B

Column: NIHMS1554664-supplement-Sup_DataSet_6.xlsx-GO_Astro_ALS-Unnamed_126
Genes (41): BCL11B, CGB1, CHMP6, CPSF4, CYP27A1, CYTH2, DCTN1, EP400, FGF1, GAPDH, GIGYF2, GPLD1, GRIN2B, H3-5, HSPA4L, INKA1, ITGB6, KEL, KIF23, LEP, MME, NCF2, NFATC1, NKX3-1, NPC1, PDGFRA, PTK2B, SERPINE2, SFPQ, SHANK2, SHC2, SOCS3, SORCS3, STARD3, SUMF2, SVBP, TAF8, TERT, TMF1, UBB, ZNF639

Column: NIHMS1554664-supplement-Sup_DataSet_6.xlsx-GO_Astro_ALS-Unnamed_127
Genes (39): ACADM, ADPRS, ANK2, ASGR1, ATF7IP, BOD1L2, CADM4, CHRNA2, CREBRF, CTSV, E2F4, ELANE, FNBP1L, GADD45G, GNB3, GRB2, H2AX, HAVCR2, HMGCS1, HOXA7, IGF2, KCNT2, MUC1, NPTN, NR0B2, NR2F2, PRKCSH, RARA, RTN4, SIX3, SLC35A4, SMARCA4, SOX17, STC2, SUCLA2, TSPYL5, U2AF1L4, WWP2, ZFP36L1

Column: NIHMS1554664-supplement-Sup_DataSet_6.xlsx-GO_Astro_ALS-Unnamed_128
Genes (40): ANO7, APOE, AXL, BARD1, C1QL4, CAV2, CD36, CHST12, DOC2B, EPO, FN1, FOXP2, GALNT2, GJA8, HSD17B7, IL11RA, LRP8, LRRC52, MORF4L1, MTR, NEUROG3, NOC2L, PINX1, PRKDC, PTCH1, PTPN11, RAB1A, SDHB, SERPINB13, SIAH2, SPARC, SRSF2, STK39, SUGT1, TPI1, TRAPPC12, VCP, WBP2, WNT5A, YES1

Column: NIHMS1554664-supplement-Sup_DataSet_6.xlsx-GO_Astro_ALS-Unnamed_129
Genes (38): ADGRB1, CARD16, CAV1, CENPS, CHMP7, COLGALT1, CX3CR1, DACT1, DGKI, EGR2, EPHA7, FGF12, FPGS, GDF15, GJA3, GNPTAB, H1-0, H3-3B, HMGCL, IFT140, INCA1, KCNF1, KCNU1, MAPT, MMP7, NXF1, PARP9, PDGFRB, PER2, PMF1-BGLAP, PRDX1, PREB, PTPN11, SOCS4, ST6GAL2, TPP1, TWSG1, TXNDC9

Column: NIHMS1554664-supplement-Sup_DataSet_6.xlsx-GO_Astro_ALS-Unnamed_130
Genes (37): AGT, AKR1A1, ATF1, CABP1, CBLB, CLCC1, CYP2C9, DLL4, ENO2, FES, GSN, HDLBP, HMGN1, HRC, HSP90B1, HSPB1, IRS1, ITLN1, KCNJ3, MAGOH, MCRS1, MTA1, NASP, NPFF, NUP54, OGG1, PAK4, PLXNB2, POMGNT2, PRDX6, PREPL, PTPN1, RUVBL1, SNAP25, TSC1, TSPYL1, VAMP2

Column: NIHMS1554664-supplement-Sup_DataSet_6.xlsx-GO_Astro_ALS-Unnamed_131
Genes (36): ADIPOQ, ALDH1A2, AP1AR, BAG5, CLSTN2, COL5A1, CRIP1, CRYGD, CSPG5, CYP1A1, CYP2C8, ENPP1, EPGN, GABRG1, GPR55, GYS2, HES5, HVCN1, IPO4, KMT5C, LIMK1, MAP3K10, MSL1, MTFR1L, NR4A1, NUP35, PARK7, PDCD10, PPP3CA, PTK2, PTTG1IP, SURF4, SWI5, TMEM129, TNIP1, TSHB

Column: NIHMS1554664-supplement-Sup_DataSet_6.xlsx-GO_Astro_ALS-Unnamed_132
Genes (36): ADCYAP1, ASNSD1, CAPZA1, CCT2, CERS1, CSGALNACT1, DPF2, ENG, FASTKD2, GABRB1, H2BC26, HGS, HOXC13, HSPB3, INKA2, ITPR2, IWS1, KLHL24, LDHB, MATN3, NAP1L5, NGF, NOC2L, NSMCE3, OTUD3, PPP1R9A, PRICKLE1, RAB11FIP4, SEC16A, SEC31A, SLC35C1, SPRY2, TNFAIP3, TRAF7, WNT5A, ZNF358

Column: NIHMS1554664-supplement-Sup_DataSet_6.xlsx-GO_Astro_ALS-Unnamed_133
Genes (36): ABHD6, BBS4, BBS7, CTCFL, CXCL8, DMTN, ECT2, EGF, ENAM, ERCC6, GBGT1, GPNMB, GRP, H4C16, IFT54, IL1A, KCNJ2, LGALS8, MEN1, MYB, NINJ1, PDE6G, PDLIM1, PKHD1, PRMT3, RAF1, SLC2A4, SOD1, SOX12, SPRED2, ST8SIA1, STBD1, STXBP4, SUPT3H, THOC7, USP6NL

Column: NIHMS1554664-supplement-Sup_DataSet_6.xlsx-GO_Astro_ALS-Unnamed_134
Genes (36): AKT1, AQP1, ARAP1, ARG1, CCL20, EPB41, FOXP1, GIT1, GRIK2, HIKESHI, HSPB2, INSR, KCNK15, KLF4, MBD2, MCMDC2, MEN1, NCOR1, NDUFB3, PHACTR4, PML, PPARD, PPIB, PRDX1, PRKAA1, RARA, SLBP, SLC35D3, SLCO1B1, SOX4, STK39, SYCP1, TCF7L2, UBE2L3, USO1, WDR5

Column: NIHMS1554664-supplement-Sup_DataSet_6.xlsx-GO_Astro_ALS-Unnamed_135
Genes (36): ABCE1, C1QTNF12, CENPW, CHI3L1, CHP1, CLOCK, CLTC, CNN3, COL4A2, CORIN, DAB2IP, FOXO3, GXYLT1, H1-8, HEY2, HSPA4, KALRN, KCNK17, LAMTOR1, LRRTM3, MAPK14, MC1R, MOB1A, NDUFA8, PIK3CD, PLK1, POMC, RPL19, RREB1, SEC24B, SERPINF1, SLC30A10, STXBP5, TRIM71, TRRAP, WRAP53

Column: NIHMS1554664-supplement-Sup_DataSet_6.xlsx-GO_Astro_ALS-Unnamed_136
Genes (34): AKT1, BEST3, CCL19, CRHBP, DHX9, EIF2AK3, EXT2, GCG, GPLD1, H3C14, HCN1, HNF1A, IFT54, IL1A, IRAK2, NES, NHLRC1, NR4A3, PFKL, PFN1, PIWIL2, PKD2, POGLUT2, PRDX6, RUNX2, SHANK1, SLU7, SMAD3, TAF7, TLR4, TRARG1, VPS33A, VPS51, ZGPAT

Column: NIHMS1554664-supplement-Sup_DataSet_6.xlsx-GO_Astro_ALS-Unnamed_137
Genes (34): ALDH5A1, APPL2, ATP8A2, BBS4, CDK5, CGA, CYTH1, DCUN1D3, DLST, DRD1, EFEMP1, ESYT2, GCM2, GOLM1, H2BC18, HPSE, HSPA6, KCNV1, LDB1, MYC, NGF, NR4A3, PAM, PHB1, RERE, SERP2, SHANK2, SLC30A3, SPTY2D1, SRC, TRPV5, VTI1A, WDTC1, WEE2

Column: NIHMS1554664-supplement-Sup_DataSet_6.xlsx-GO_Astro_ALS-Unnamed_138
Genes (32): ACTL6A, ARNT, B3GAT2, CCL21, CCN2, CEBPA, CSNK1D, EPHB2, ESRRB, FFAR3, FKBP1B, GNG3, GNRH1, HSPB7, KCNC2, KIDINS220, LRRK2, MGAT5, NOL6, NUP62, PLK3, RDH5, REG1A, RPL11, RTN4, SOX21, TMEM175, TRAPPC8, TRIM16, TSPYL5, WDR81, YWHAE

Column: NIHMS1554664-supplement-Sup_DataSet_6.xlsx-GO_Astro_ALS-Unnamed_139
Genes (32): ARRB1, C1QTNF1, CACNA1A, CAMK2N1, COG7, CRH, DEGS1, DUSP1, EPM2A, ERN2, ERRFI1, GABRB3, IRF1, IRS2, ITGA1, KCNC1, LAMTOR3, LYN, NPM1, NUS1, OS9, PDE6B, PELI1, PI4K2A, PPL, PPP1R3C, RAB11FIP5, SAP130, TACR1, TOR1AIP1, TSC1, YIF1A

Column: NIHMS1554664-supplement-Sup_DataSet_6.xlsx-GO_Astro_ALS-Unnamed_140
Genes (30): BCO1, CDKN2AIP, CHRNA10, CHST9, CPSF2, CRTAM, DDIT3, DISC1, DNAJC15, EMILIN1, FFAR4, HSPH1, IGFBP2, KLF4, LAMC1, MAN2A1, PARK7, PARP1, PHLDA3, PRDM14, PYCR2, RAD51B, SCN3B, SOX9, TAOK3, TJP2, TOPORS, TPGS1, WNT2B, ZFYVE27

Column: NIHMS1554664-supplement-Sup_DataSet_6.xlsx-GO_Astro_ALS-Unnamed_141
Genes (30): A1CF, BARHL1, BMP8B, CAT, CKAP4, CTDSP2, DPY19L4, EPX, GLUL, H3C13, HSPA8, HTR3A, IL18RAP, ITGAV, ITGB1BP1, KCNA5, MDFIC, MTOR, MYC, OSTN, PDLIM5, PIK3R1, RAX, RPS6KB2, RPSA, SCD5, ST8SIA4, SYTL1, TNIP2, WHAMM

Column: NIHMS1554664-supplement-Sup_DataSet_6.xlsx-GO_Astro_ALS-Unnamed_142
Genes (30): ADM, APTX, ARTN, ATP1A1, BLK, CCNB2, CCT6A, CD19, CDC40, CTNNAL1, EFNA1, ENOPH1, FUT6, GNPDA1, H2BC21, IL6, LPXN, MAP3K7, PAX8, PDGFRA, PIK3CA, PTPN2, PYROXD1, SCNN1G, SEMA7A, SLC2A7, SNAPIN, STK25, TOMM40, ZYG11A

Column: NIHMS1554664-supplement-Sup_DataSet_6.xlsx-GO_Astro_ALS-Unnamed_143
Genes (30): ACO1, ADAMTS7, ADORA1, AGAP2, AGTPBP1, AHCYL1, BOK, CACNB3, CACNG6, CAT, CBR4, EIF4G2, FASLG, FGF2, FOSB, GRB2, H1-10, ID2, IRF4, MFHAS1, NIBAN2, PCDH12, PDCD6, SCGB1A1, SLC2A10, SNAP47, ST3GAL2, SYNJ1, TNN, WNT10B

Column: NIHMS1554664-supplement-Sup_DataSet_6.xlsx-GO_Astro_ALS-Unnamed_144
Genes (30): ACAN, AGT, ARF1, BRF1, BSN, CIZ1, DDX6, ECD, EGF, ENPP1, ERN1, GDF11, GJA1, KAT2B, LIAS, NR5A1, OTUD3, PAX1, PINX1, PSPH, PTPN11, SLC25A12, SMARCC2, SNF8, TMPO, TNFSF4, TRPM4, TTYH1, UGGT1, XPO6

Column: NIHMS1554664-supplement-Sup_DataSet_6.xlsx-GO_Astro_ALS-Unnamed_145
Genes (29): ANKLE1, BEST1, CAB39, CALR, CBL, CCN3, CDK2, CDK4, CNIH3, CRTAP, DUSP6, EXTL1, GRIK2, HCLS1, HIKESHI, NENF, NMD3, NODAL, OPA1, OVOL2, PFKFB2, PFKFB4, PKDREJ, PTGES2, RAD51D, RB1, SDC1, SEPTIN7, TOR1B

Column: NIHMS1554664-supplement-Sup_DataSet_6.xlsx-GO_Astro_ALS-Unnamed_146
Genes (29): ADCYAP1, AGFG1, ARRB1, ATF2, ATP5F1E, CCT5, CHD6, DBNL, FABP5, GALNT14, GHRL, GIPC1, HSD17B12, HYAL1, KCNC3, KCNV2, LMNA, MIP, NECTIN1, RNF139, SLC35B4, SMYD3, SYT2, TCF12, TCF15, TOR1A, TSPYL5, TTR, YOD1

Column: NIHMS1554664-supplement-Sup_DataSet_6.xlsx-GO_Astro_ALS-Unnamed_147
Genes (29): AHI1, ANO1, APIP, B4GALT5, CCN2, CD81, CNPY3, CREB3L2, DDI2, DEDD, DUOX1, FASTKD3, FBXO4, GAREM1, GBE1, GPER1, NAP1L1, PLAGL2, RAB5A, RNF41, SCN11A, SFN, SQSTM1, SUMO1, TADA3, TXN, USP3, VAPB, WNT1

Column: NIHMS1554664-supplement-Sup_DataSet_6.xlsx-GO_Astro_ALS-Unnamed_148
Genes (29): AASDHPPT, ACTL6A, ARRB2, B4GALT3, BAG3, CAV3, CDK5, CNGA4, CSN3, DAB2IP, DMKN, ENPEP, GHRH, IRF3, KCNG4, LRRFIP1, NCOR1, NFE2L2, NQO2, POMC, ROMO1, RPS13, RRS1, SLC26A6, SNCA, SRPRA, STC1, THBS1, TSPYL4

Column: NIHMS1554664-supplement-Sup_DataSet_6.xlsx-GO_Astro_ALS-Unnamed_149
Genes (29): ADAM10, AHNAK, ALG8, AQP1, BAALC, CACYBP, CALR, CCR7, CENPP, CPLX2, DLG4, FADS1, GIP, GLIS2, GNMT, GPD2, HADH, HDAC3, HHEX, HSF1, MYOCD, PPFIBP1, SCNN1B, SKIL, SMAD4, SPP1, TIPE3, TLR4, ZNF385A

Column: NIHMS1554664-supplement-Sup_DataSet_6.xlsx-GO_Astro_ALS-Unnamed_150
Genes (29): AGRP, ALDOA, ARMC7, BCL2, C1QTNF12, CORO1C, CPT1C, FGF23, GCG, H3-5, INS, KLF4, MTTP, NMUR2, NSMF, PARK7, PPP3CA, PRDX5, PRKN, PTPN11, RIPK1, S100A9, SIX1, SLC25A23, SS18, ST6GALNAC6, SYBU, TNFRSF11A, ZIC1

Column: NIHMS1554664-supplement-Sup_DataSet_6.xlsx-GO_Astro_ALS-Unnamed_151
Genes (29): ADPRS, ARRB1, BCL11B, BECN1, CLASP2, CLIC4, ERBB2, ERP27, FAM110C, GH1, H2AX, HNRNPU, IL1B, KALRN, LIN7A, MGAT4B, MOGS, PANK2, PFKM, PGF, PTPN1, RAPSN, RPS7, SEC16A, SETD2, SLCO1C1, TMOD1, TP53, TRPC4

Column: NIHMS1554664-supplement-Sup_DataSet_6.xlsx-GO_Astro_ALS-Unnamed_152
Genes (28): ASGR2, CBX8, CLIC3, COL2A1, COX6B1, DUOXA1, ERO1A, GALNT3, GAS6, H1-0, IRF5, KRT18, MMP24, MTR, NEK1, NETO1, PLOD2, RANBP2, SIRT3, SPTA1, SYT8, TFAP2A, TGFB3, TRAF2, TRPM1, UBE2Q1, USP19, ZFP36L1

Column: NIHMS1554664-supplement-Sup_DataSet_6.xlsx-GO_Astro_ALS-Unnamed_153
Genes (28): ACMSD, ANO3, APP, CACNG2, CHRNB1, DOC2A, DUOXA2, ESD, FOXF2, GFPT1, HOXD3, IGFBP5, ING1, INSL6, IRS2, ITGA5, KLF2, KTN1, MAP2K5, NR1D1, PLSCR2, PRDX1, SMAD4, SWSAP1, SYVN1, TNS2, TSPYL1, XPOT

Column: NIHMS1554664-supplement-Sup_DataSet_6.xlsx-GO_Astro_ALS-Unnamed_154
Genes (28): ANP32E, B3GALT2, CHP1, CPN2, DUOX2, FGF3, FICD, FYRD1, HKDC1, HMGB1, HOXD10, INSL4, LRRC8E, NEU2, NLRP12, P2RX4, PRKCD, PRRT2, RNF112, RPL29, SEC24D, SERPINA10, STRA6, THBS1, TNFSF4, TRAP1, TRPV4, TSPAN8

Column: NIHMS1554664-supplement-Sup_DataSet_6.xlsx-GO_Astro_ALS-Unnamed_155
Genes (28): ANGPT1, ARID1A, ARPC3, BCAR3, COX7C, CYP11A1, DPM3, EPHA2, EXTL2, GJA10, HK1, HOXD13, IFNA6, IPO4, KCNA5, KCNMB3, MACF1, MAGI2, POGZ, POM121, RAB8A, RACK1, RPLP1, SAR1B, SLC27A2, ST3GAL5, SUN1, WNT4

Column: NIHMS1554664-supplement-Sup_DataSet_6.xlsx-GO_Astro_ALS-Unnamed_156
Genes (27): APOE, CALR, CDCA3, CHRM1, CHST10, CYP1B1, DCTN1, DUSP5, FLCN, GATAD2B, GFRAL, GPER1, GRIA1, IFNA8, KCND3, KMT2A, MFGE8, MYOD1, PAICS, PCSK6, PRXL2B, SMCP, STYX, UQCR11, VANGL2, XCL1, XRCC2

Column: NIHMS1554664-supplement-Sup_DataSet_6.xlsx-GO_Astro_ALS-Unnamed_157
Genes (28): AKR1C3, ARSG, B3GALNT2, CENPC, FURIN, HEATR3, IGFBP7, KDR, KIF5A, LRRC8C, MIP, NEDD9, NRL, PLA2G4B, PLCE1, POR, PRKAG3, PXDN, RAD23A, SDAD1, SEMA4C, SIX3, SLC45A3, TCF4, TNFSF18, TNNT2, XCL2, YWHAZ

Column: NIHMS1554664-supplement-Sup_DataSet_6.xlsx-GO_Astro_ALS-Unnamed_158
Genes (27): ADCYAP1, ADPGK, CCT8, CDC42EP1, CREB1, CYP2E1, DUSP10, EOGT, FGF2, FOXJ1, GRM5, H2BC26, IGFBP4, IHH, KCNH3, LRRC8D, MCHR1, OPRM1, PASK, PRKRA, RBP4, REEP3, SEC13, SMURF1, SRC, TNFSF11, UHRF2

Column: NIHMS1554664-supplement-Sup_DataSet_6.xlsx-GO_Astro_ALS-Unnamed_159
Genes (26): ADIPOR1, BAG5, BRAF, CABP1, CACNA1A, CHEK2, EGF, FKBP10, GSG1L, H4C16, KCNMB4, NACC2, PDGFA, POGLUT1, PTK2B, S100A7, SESN2, SLC25A12, SMG5, SNX9, SSBP4, TGFBR2, TNFAIP3, VGF, VWC2L, WASF1

Column: NIHMS1554664-supplement-Sup_DataSet_6.xlsx-GO_Astro_ALS-Unnamed_160
Genes (27): ACKR3, AFDN, AP3S2, CENPW, CNTNAP2, COL6A1, FBN2, FGFR4, GGT7, JUND, KCNK1, KRTCAP2, LCT, MAPK8IP3, MORC3, MTOR, MYB, NDUFA5, NPPB, PERP, PFKL, PLEKHF1, PRKD1, RANBP17, RGS14, TCF23, TCF7L2

Column: NIHMS1554664-supplement-Sup_DataSet_6.xlsx-GO_Astro_ALS-Unnamed_161
Genes (27): ACTN4, ARG1, CAMK2D, CBFA2T3, CHRND, CNIH2, COL6A2, CYP3A4, DYNC1I1, GATA5, H3C14, IAPP, INPP5F, KERA, LMNA, MOSMO, NLGN1, PDE6H, PLEK, PRKCB, PTK7, SARNP, SELENOS, SIRT3, STT3B, TAF5, UCN

Column: NIHMS1554664-supplement-Sup_DataSet_6.xlsx-GO_Astro_ALS-Unnamed_162
Genes (27): ALOX15, APP, C19orf12, CATSPER1, COL5A1, DUSP6, FOXN4, FOXO3, GBP2, H2BC18, HPGD, HSPA9, LEPR, MTA2, NDEL1, NDUFA10, NFATC1, P2RY1, PDGFC, PINK1, RACK1, RNPS1, RPN1, SLC51B, TNFSF10, TRPM2, TTYH3

Column: NIHMS1554664-supplement-Sup_DataSet_6.xlsx-GO_Astro_ALS-Unnamed_163
Genes (27): ACADM, ACVRL1, ATP5IF1, BARX1, CAPN10, CASQ2, CDH2, COPA, DPP10, GCH1, ITGA2, ITSN1, NDST3, NF2, NTRK3, NUP35, NUP62, PAK4, PDGFRB, PRKAA2, RCN3, SCN2A, SYNJ1, THRB, TMEM170A, TNIP1, UBA52

Column: NIHMS1554664-supplement-Sup_DataSet_6.xlsx-GO_Astro_ALS-Unnamed_164
Genes (27): ACSS2, ALDH9A1, CALM3, CCN1, CHP1, CITED2, CPNE1, CYP1A1, DLGAP1, EGFR, EIF6, FER, GALNT10, GTF2H5, HAAO, KCNE3, LAMA5, MEIS2, MSX1, NPY, PDPK1, PKD2, PLK1, PRKAA1, PRKAR2A, SCN7A, ST6GALNAC5

Column: NIHMS1554664-supplement-Sup_DataSet_6.xlsx-GO_Astro_ALS-Unnamed_165
Genes (26): CASQ1, CCT3, COX4I1, CRABP2, CTBS, FGF23, FRMD4B, GRHL1, HPGDS, INHBA, INSC, KDM6B, LILRB2, LRRC8A, MFHAS1, NCAPD3, NETO2, NTRK3, PDCD6, SCN4B, STRADA, SUN5, TBXT, TOM1L1, TRAPPC10, VCP

Column: NIHMS1554664-supplement-Sup_DataSet_6.xlsx-GO_Astro_ALS-Unnamed_166
Genes (25): ADAMTSL4, ANO6, BRSK1, CLSTN1, CTSB, DNAJB1, ENSA, GALE, GFPT2, GOLGA2, HPGD, INS, KLHL24, LARGE2, MINK1, MYCN, NOTCH1, NR4A3, PCNA, POU4F1, PYHIN1, RAMP3, SIAH1, TRPC6, UNC45B

Column: NIHMS1554664-supplement-Sup_DataSet_6.xlsx-GO_Astro_ALS-Unnamed_167
Genes (25): AGAP3, ALG2, AOC2, APIP, ARNT, CARD14, DCLK3, ELOVL7, EPB41L5, EPHA2, FXYD6, GJB2, KCNA3, MC1R, NDST2, PDIA6, PLAU, PRNP, RAD17, RAN, RAX, RILP, SLC2A1, STX5, TOMM7

Column: NIHMS1554664-supplement-Sup_DataSet_6.xlsx-GO_Astro_ALS-Unnamed_168
Genes (24): ANGPTL3, B4GALNT2, B4GALT2, BMAL1, DNMT3A, DRD2, DTX3L, ETS1, FXYD2, G6PC1, HOOK3, INHA, ITGB6, KCNA2, PEF1, PRDX3, REN, RPTOR, SERINC5, SMARCA5, SRC, SUMF1, SYNPO, WNT9A

Column: NIHMS1554664-supplement-Sup_DataSet_6.xlsx-GO_Astro_ALS-Unnamed_169
Genes (24): AKR1A1, AVPR1A, BBS5, CLCA2, COG7, COL8A1, EIF2S1, FKBP1B, GAP43, GOLGA2, HNF1A, HTT, INO80C, ITGA4, KCNG2, NCOA3, NDUFA2, PGAM2, PRKCD, SLC14A2, SOD1, TIRAP, TMF1, WDPCP

Column: NIHMS1554664-supplement-Sup_DataSet_6.xlsx-GO_Astro_ALS-Unnamed_170
Genes (24): AHSG, AKT1, ASPH, CALHM2, CATSPERE, CYSLTR2, EDN3, GABPA, KCNIP2, LDHA, LIPC, LMO2, MEIS1, MPRIP, MVD, MYD88, RANBP3L, REEP4, RPS15, SELENOS, STXBP5L, TAC3, TGFA, TREH

Column: NIHMS1554664-supplement-Sup_DataSet_6.xlsx-GO_Astro_ALS-Unnamed_171
Genes (24): B4GALT6, CAVIN2, CHRNA1, DAB1, DUSP1, EHF, EME1, FHL2, GPT2, IL17C, ILDR1, KCNE1, MAP3K6, MDM4, MGAT2, NPHP1, PDGFC, PDGFRA, PER2, PNOC, TERT, TRIM46, TRPC4, ZFP36L2

Column: NIHMS1554664-supplement-Sup_DataSet_6.xlsx-GO_Astro_ALS-Unnamed_172
Genes (24): AVPR1A, CLASP2, COG7, CXCL6, DGKQ, DLX1, ELF5, ETS1, FBXO45, IGFBP3, ITGAV, LGALS9, LRP11, NUMB, PRKAA1, PRKACB, PTPRR, RND3, SCRIB, SFR1, SHH, STBD1, TRAPPC11, ZSWIM7

Column: NIHMS1554664-supplement-Sup_DataSet_6.xlsx-GO_Astro_ALS-Unnamed_173
Genes (24): APPL1, ASPG, CADPS, CNIH2, CNKSR3, COL8A1, EREG, ESRRB, HSPH1, IGFBP1, INPP5K, KCNIP1, LDHA, PHB2, PROK1, PTAFR, RPL22, SH3TC2, SLC40A1, SUN1, TET2, TFCP2, UBQLN1, VIP

Column: NIHMS1554664-supplement-Sup_DataSet_6.xlsx-GO_Astro_ALS-Unnamed_174
Genes (24): ACSM1, ANGPT1, BAIAP2, CDK5, CHST14, CREB3L1, EGFR, EGR4, FOS, FYCO1, HCN4, HNF1A, KCNA4, MAP3K21, MYBBP1A, MYH15, P2RX4, PARK7, PPP1R3C, PTK2B, SERPINH1, SIAH3, TOR1AIP2, WNT1

Column: NIHMS1554664-supplement-Sup_DataSet_6.xlsx-GO_Astro_ALS-Unnamed_175
Genes (24): ADCY7, AOPEP, BMP4, BNIP3, CCDC126, CD36, GABRG3, HYOU1, IRGM, LDHC, NKX2-8, PPP1R3D, PRKCA, PSG6, RHOU, RPS27A, SERP1, SYK, SYTL3, TBC1D32, TES, TMED10, TRPC3, USF1

Column: NIHMS1554664-supplement-Sup_DataSet_6.xlsx-GO_Astro_ALS-Unnamed_176
Genes (24): ARHGEF2, ARL6IP1, CAMK2G, CAT, CDK5, CDK5R1, DGKQ, DMGDH, FLCN, FLNB, GET4, GLT8D2, GPX4, IL1B, JUNB, KCNJ14, MTMR6, MUC15, NPM2, PRR5L, PRSS23, SDK1, VEZF1, WRN

Column: NIHMS1554664-supplement-Sup_DataSet_6.xlsx-GO_Astro_ALS-Unnamed_177
Genes (24): CACNB4, CCAR2, DOCK7, EGFR, EPHB1, GATA4, GPT, GRIN1, HPCA, HSD17B12, HYPK, IL37, ITIH2, KCNH5, LCP1, MDM2, MTSS1, NDEL1, PDGFC, PTK2B, RFNG, RXFP1, SCO1, TAF3

Column: NIHMS1554664-supplement-Sup_DataSet_6.xlsx-GO_Astro_ALS-Unnamed_178
Genes (24): ANXA11, B4GALT4, BCL2, C1QTNF2, CEP57, CHAF1B, CSGALNACT2, CYP7A1, EGLN1, GPNMB, KCNK4, KLF4, LOXL2, MYO1A, NTRK2, PRKDC, PSPN, SHARPIN, SIDT2, SLC24A4, SSX2IP, TGOLN2, TIAM1, TMEM43

Column: NIHMS1554664-supplement-Sup_DataSet_6.xlsx-GO_Astro_ALS-Unnamed_179
Genes (24): ACO1, ACOX2, BCL2A1, BZW2, CCNB1, CD46, DFFA, EGFR, FGF18, IL6, JAGN1, KCNB2, MUC17, MYC, NOLC1, PIK3CA, PINX1, PRL, SCRIB, SLC22A9, SLC25A25, SPARCL1, STX3, TNFSF9

Column: NIHMS1554664-supplement-Sup_DataSet_6.xlsx-GO_Astro_ALS-Unnamed_180
Genes (23): ADGRB1, ADRA2A, BSG, CCT2, CNN3, CNTN2, DBNL, DMP1, FOXH1, GOLGA2, HMGCS2, HVCN1, MED1, MUC3A, MYOG, NODAL, PAK1, RAB33B, SLC14A1, STAT3, TFAP2A, TRA2B, ZEB1

Column: NIHMS1554664-supplement-Sup_DataSet_6.xlsx-GO_Astro_ALS-Unnamed_181
Genes (23): AKR1C2, ATP7B, B3GNT2, CD244, CD70, CHST14, CIB2, DRD2, DVL3, EIF2AK3, GRIN2A, IL10, IRF4, KCNQ3, LDHA, MEPE, NPTN, PLK1, PPL, PRRT2, SP3, TTYH2, VAX1

Column: NIHMS1554664-supplement-Sup_DataSet_6.xlsx-GO_Astro_ALS-Unnamed_182
Genes (23): ATF1, BRAF, CACNA1A, CHP2, CHST3, CYTL1, FOXF2, GNRH2, GOT1L1, GYPC, IL6ST, KCND2, MIA3, PDE4B, ROM1, SLC25A4, STOX2, TAOK2, TJP2, TMCC1, TRAPPC2L, TXN, ZNF385A

Column: NIHMS1554664-supplement-Sup_DataSet_6.xlsx-GO_Astro_ALS-Unnamed_183
Genes (22): ABI1, ANKS1B, BMP2, CANT1, CDK2, ECD, FASN, GNA13, GPM6A, KLF4, MRAP2, MST1, PDE4B, PFKM, RAB43, SHC1, SIX3, SMAD3, TIRAP, TRAPPC9, TRPM2, WNT3A

Column: NIHMS1554664-supplement-Sup_DataSet_6.xlsx-GO_Astro_ALS-Unnamed_184
Genes (23): ADAMTS5, ADRA2A, BLOC1S1, CACNG8, CARF, CHST11, CTNNB1, FGFR4, GDF5, GJA1, GOLGB1, LRRC26, MT1G, NIBAN2, NLN, SLC7A11, STAT3, STAT5B, SYN3, TAL1, TEK, TOR1A, UGP2

Column: NIHMS1554664-supplement-Sup_DataSet_6.xlsx-GO_Astro_ALS-Unnamed_185
Genes (23): ALOX15, ARV1, BEST4, CACNA1C, CHST9, DAB2IP, DSEL, IL18, KCNQ5, LEF1, LEP, MAP4K2, MT2A, NANP, PFKFB2, PKIG, PPP1R1A, PTCH1, RBBP4, SLURP1, SORBS3, WNT7A, XPA

Column: NIHMS1554664-supplement-Sup_DataSet_6.xlsx-GO_Astro_ALS-Unnamed_186
Genes (23): APTX, BCL2, CCN3, COQ10A, EDN2, ETV6, H3-3A, KCNA10, KCNIP4, MOBP, MOGAT1, NMD3, PCLO, PFKFB3, PTK2B, PTPRN2, RNF26, SCIMP, SH3PXD2B, SLC16A1, SLC25A23, THRB, UBC

Column: NIHMS1554664-supplement-Sup_DataSet_6.xlsx-GO_Astro_ALS-Unnamed_187
Genes (23): AFG1L, BCR, CAT, CPEB2, CPLX1, DBI, DHRS4, DPAGT1, FGF19, FOSB, GABRA5, GRM1, H2AZ1, IL22, NPPA, PCK1, PLA2G1B, POU4F2, SNUPN, SNX33, TCF12, TMCO1, UBAP2

Column: NIHMS1554664-supplement-Sup_DataSet_6.xlsx-GO_Astro_ALS-Unnamed_188
Genes (23): AGFG1, ANGPT1, B3GALT1, CAMK2N1, CCR7, CHST8, CLCNKA, COX5B, GFER, GIP, GJA1, HMGB2, IL18BP, KCNH1, MAGI2, MYOCD, NLGN1, PDIA4, PGK2, RPL5, SIN3A, TLN1, UCP2

Column: NIHMS1554664-supplement-Sup_DataSet_6.xlsx-GO_Astro_ALS-Unnamed_189
Genes (23): ALG14, AQP10, ATF3, BECN1, FOSL1, GATA6, GHRL, HAND2, HAS2, IL17B, KALRN, MERTK, NAGK, NLGN2, PLAU, SDCBP, SESTD1, SHISA7, SUCLA2, TNIK, TOR1AIP2, TRPC6, UBXN2A

Column: NIHMS1554664-supplement-Sup_DataSet_6.xlsx-GO_Astro_ALS-Unnamed_190
Genes (23): ADGRE5, ADM2, APOA2, BANF1, CITED2, DCLK2, DUOX1, FASTKD4, FUT9, GABRD, GNMT, HSD11B2, INSR, KCNN3, KLHL17, LPCAT1, MAP3K7CL, MYRIP, NEK10, RDH13, RDX, TP53, TRAP1

Column: NIHMS1554664-supplement-Sup_DataSet_6.xlsx-GO_Astro_ALS-Unnamed_191
Genes (23): ADAM10, CCR1, CTDNEP1, FOXK2, GHRL, GIP, GLO1, HCN3, HNRNPK, LIF, LRP1, MUCL1, NDUFB5, PCSK7, PGAM1, PNPT1, SDHAF4, SHISA6, SHISA7, SIX2, TNP2, TRAF2, TRAPPC1

Column: NIHMS1554664-supplement-Sup_DataSet_6.xlsx-GO_Astro_ALS-Unnamed_192
Genes (23): ADAMTS13, ALDOB, BAIAP2, CCL19, CLCN1, CNGA3, CYP1B1, CYP3A4, DSEL, GOT2, KLF2, NRG1, PHOX2A, PYGO1, RAB1A, SDC4, SH2D5, SMAD4, SPRY1, THBD, THY1, TMED10, VGF

Column: NIHMS1554664-supplement-Sup_DataSet_6.xlsx-GO_Astro_ALS-Unnamed_193
Genes (23): CALR, CDH2, CHMP6, CYP11B1, EMILIN1, FOXA2, HAND2, IDH1, KDR, KIT, LRRIQ4, MYC, NFIC, NSMF, PAH, PKIA, POFUT3, SCN1A, SNX6, SRC, STX16, TOR2A, WNT7A

Column: NIHMS1554664-supplement-Sup_DataSet_6.xlsx-GO_Astro_ALS-Unnamed_194
Genes (23): AHNAK, ALDH1B1, ANXA7, ATF4, BARHL2, BRAF, C20orf173, EPHB1, F2RL1, GATM, GXYLT2, HNRNPD, INS-IGF2, LRP5, OXTR, SALL2, SHISA6, SIPA1L1, SYT9, TRIM72, TRIM8, TRPM8, WNT4

Column: NIHMS1554664-supplement-Sup_DataSet_6.xlsx-GO_Astro_ALS-Unnamed_195
Genes (23): ANGPTL8, ATIC, BPGM, DNAJC28, DNM3, EDDM3A, EFNB2, FBLN5, GPER1, KIF5B, MXRA8, NEUROD1, PINK1, PLRG1, RNF112, RYR1, SLC37A4, ST3GAL3, STAT6, TBX19, TRPC1, VEGFB, WDR19

Column: NIHMS1554664-supplement-Sup_DataSet_6.xlsx-GO_Astro_ALS-Unnamed_196
Genes (23): AGXT, CHRNG, COL6A3, CSPG4, DLGAP2, DUOX2, FDX1, GDF1, HDAC3, IDH1, INHBB, KCNC1, MEGF11, NR1D1, NR1I3, PAPPA, PDE4DIP, PTEN, RPL23, SLC26A1, SMAD3, SYK, TAOK1

Column: NIHMS1554664-supplement-Sup_DataSet_6.xlsx-GO_Astro_ALS-Unnamed_197
Genes (23): AANAT, AQP11, ARC, ATP1A1, CYP19A1, CYP7B1, EIF2AK3, EOGT, EPO, GATAD2A, GLRA3, IPPK, MUC13, NEIL1, OLA1, PSG9, RASGRP1, RFX5, SCN8A, SHC1, VASP, WNK2, WNT9B

Column: NIHMS1554664-supplement-Sup_DataSet_6.xlsx-GO_Astro_ALS-Unnamed_198
Genes (23): ADORA1, ADRA2C, ARHGAP35, BANP, CHAF1A, CREB3L4, CSPG4, DBF4B, DPY19L1, DYRK2, FLRT3, GABRA6, GAK, GDF15, GRIN3A, ITGAV, KCNA5, LRRC8B, NDRG2, PNPT1, POGLUT1, SYT12, TPM1

Column: NIHMS1554664-supplement-Sup_DataSet_6.xlsx-GO_Astro_ALS-Unnamed_199
Genes (23): AOX1, CACNA1E, CTNNB1, FSTL1, GABRB2, GMFG, GNG3, GRM3, HAP1, IDUA, JUND, JUP, LPL, MAPK15, PARP1, PKNOX1, PLA2G6, PML, RRAS, SPRED1, TIPARP, USP8, XXYLT1

Column: NIHMS1554664-supplement-Sup_DataSet_6.xlsx-GO_Astro_ALS-Unnamed_200
Genes (23): ABRA, B4GAT1, CALM1, CASD1, CEP19, CPA3, CYP2E1, DHFR2, FASTKD1, FLRT1, FRS2, GET1, GLRA1, H3-4, IGFBP7, IL23R, MAFF, MEIS1, NOL3, PJA2, PYY, RDH13, TMOD3

Column: NIHMS1554664-supplement-Sup_DataSet_6.xlsx-GO_Astro_ALS-Unnamed_201
Genes (23): AIF1L, ALB, ALOXE3, AQP5, ASS1, ATF4, ATP2A2, BMPR2, CCL25, CSRNP1, FUT1, HSF1, IST1, KCNMB1, LEP, MDH1B, MEAK7, PEA15, PHB1, POLR3D, SACM1L, SEMA7A, UCN

Column: NIHMS1554664-supplement-Sup_DataSet_6.xlsx-GO_Astro_ALS-Unnamed_202
Genes (23): AIMP1, ALOX12B, ANO7, ARPP19, BRSK2, CAV3, CPEB1, CTDNEP1, GAL3ST3, IDH1, ING2, ITGB7, KCNU1, LRP5, LRPAP1, MAPKAPK2, NOD2, NR1I2, NR2F2, NUP214, SLC34A1, TP53, VPS25

Column: NIHMS1554664-supplement-Sup_DataSet_6.xlsx-GO_Astro_ALS-Unnamed_203
Genes (23): ALG10B, ALOX15B, CATSPERZ, CBX8, CNIH2, COX17, DMAP1, DUSP19, EAF2, FBLN5, FSHB, GABRR1, MAP2K2, MELTF, MPDU1, NDUFAF2, NEUROD1, PRKD1, PSCA, RXRA, SHISA9, STAT3, TUBG1
